Paper: PMC8222262
Gene lists read by software from the paper's tables and supplementary files (Rummagene). Names were converted to human gene symbols, whatever the organism studied; row order is not kept.

Column: 41598_2021_Article_92491.nxml--Gene
Caption: Screening by NGS, sixteen cancer related gene mutations were detected and listed in Table **2**  Sixteen cancer related gene mutations in PUMC-CRC1 cells and the normal tissues of the same patientAPCKRASSMAD4ERBB42q34,exon21PTK2ARARID1AAXLFAM46CMST1RPARP1RAD50ROS1SETD2SH2B3TCF7L2
Genes (16): PARP1, SETD2, SMAD4, ROS1, SH2B3, AR, ERBB4, KRAS, AXL, TENT5C, RAD50, MST1R, APC, PTK2, ARID1A, TCF7L2
